Source: Rummagene, which extracts columns of genes from supplementary tables. Genes are given as human symbols even where the study used another organism, and not in the table's order.

Genes (5): GPR160, LHPP, PRTG, TFCP2L1, NCAPG2
Column: oncotarget-09-12630.nxml--Nearest_gene
Caption: an association amongst the five loci in the UK OncoArray GWAS dataset was at **1**  UK OncoArray GWAS data for index SNPs identified in the TECAC meta-analysis and their strongest linked tagging SNPTFCP2L1GPR160NCAPG2LHPPPRTG

Paper: PMC5849160
